Paper: PMC3790853
Source: Rummagene, which extracts columns of genes from supplementary tables. Genes are given as human symbols even where the study used another organism, and not in the table's order.

Column: pone.0075949.s009.xls-Sheet1-Unnamed_6
Caption: **Table S7**  Shared SNPs in PSG genes identified from 1000 Genomes data.(XLS)  Click here for additional data file
Genes (9): PSG3, PSG5, PSG6, PSG8, PSG7, PSG2, PSG4, PSG1, PSG11

Column: pone.0075949.s009.xls-Sheet1-Unnamed_7
Caption: **Table S7**  Shared SNPs in PSG genes identified from 1000 Genomes data.(XLS)  Click here for additional data file
Genes (9): PSG9, PSG4, PSG5, PSG2, PSG7, PSG8, PSG1, PSG6, PSG11
